Paper: PMC8316591
Source: Rummagene, which extracts columns of genes from supplementary tables. Genes are given as human symbols even where the study used another organism, and not in the table's order.

Column: Table_2.XLSX-Sheet1-Symbol
Caption: and AFs at the RNA level were analyzed systematically. Our study found 2,936 DEmRNAs (**Supplementary Table 2**)  Click here for additional data file
Genes (1480): CRABP2, WDR45B, PAQR7, GRAMD1B, KRT18, FSHR, PDZRN3, PDZD2, ISOC2, MAP3K12, TSTD2, NNT, HIPK3, RAB17, DDX19B, CERS6, DHCR24, OSBPL5, CXCR4, RIMKLB, ARHGEF2, ACO1, DOCK3, SH3BP4, FAM169A, CARTPT, APBB1IP, SLC44A5, PSRC1, UGCG, KANSL1, JAK3, OBSL1, EPS15L1, XRCC2, TAGLN, RAB11FIP4, PMEPA1, ABLIM3, DSG2, CYP17A1, ZNF746, UBR3, PPP1CB, ADCY7, DNMT1, TTPAL, TRAK1, TCOF1, HSPA14, WTIP, CDCA7L, MATN2, CSE1L, ACACA, TEAD1, NOP2, PAIP2, MED1, EDIL3, NCF4, DDI2, FAT4, HIVEP3, TSG101, MTSS2, KLF15, HLCS, FAM13C, DVL2, CAPRIN2, FNDC4, BACH1, FBRSL1, LUZP1, RASL11A, MAGI3, CDAN1, NAALADL2, SMG6, TMEM229B, FBXL2, SYMPK, PPP2R3A, DGCR2, SLC37A1, RBM5, FMNL2, FIGNL1, BCL2L11, DAPK1, KRT2, LARP1B, ARHGEF40, NAA60, CD36, NES, PTCH1, SPON1, USP37, PRELID2, PRKACA, TYRO3, SYT1, BTBD8, CEPT1, RTP4, FSIP2, FBXL20, FOXN3, SYNPO2, WIZ, ITGA7, MORF4L1, DHX36, NR2F1, ARL6IP1, RPP14, PRCP, ZKSCAN1, PLAGL2, TRAPPC10, SEMA6A, MEN1, MED20, PTPN5, OCRL, MFAP3L, PYROXD1, AKT1S1, LRRC9, ALMS1, ZNF132, PPT2, METTL16, ZNF160, TTC3, CDK16, ABCA1, ZNF81, THBS1, SAFB2, SNRPB2, CDR2, ZNF516, GALNT11, TFCP2L1, TBC1D22A, MND1, MFSD6, NBEAL1, ZNF182, SUDS3, ZNF398, AUTS2, FXYD5, CLEC16A, HMGCS1, ANKRD44, ICA1L, PHLDB1, OCLN, EMID1, CCZ1, HIPK2, POFUT3, GABRE, NAXD, COL15A1, LRP8, NAP1L5, ABI1, NAF1, SPIN1, SP4, SEL1L3, BCL6, PMVK, DCLK1, TMCC3, TC2N, ULK2, DDO, ZNF14, GPAT2, ISYNA1, ENPP2, MGA, ESCO2, PLAT, TRAM2, ACER1, MFSD11, CCL25, SNX9, QRICH2, PRKCA, ZBTB14, ZNF710, SHROOM4, CHTF18, IGSF10, FIP1L1, PLOD2, ZMYND11, RAPGEF1, METTL24, SERPINA1, CNN1, COPG2, NFAT5, SLC25A32, CSPP1, NUDT11, PDLIM1, VEGFA, SCARB1, KIAA1217, ELOVL4, SLA, LRRC71, CEP44, KIF18B, KIFAP3, CDON, CHD2, DIP2A, SGTB, NEIL1, KCNH1, HOXA3, TMEM143, APBB3, R3HCC1, DIP2C, ENDOG, RC3H1, GLDN, NT5C2, GIMAP8, PTRH1, NGRN, IL1R1, SDK1, NDUFB2, SERPINE2, LRBA, MKI67, MCM8, BANK1, GALNT15, NFKBIE, ARHGAP10, SNX24, SGMS2, SPECC1, TRIM5, PJVK, DNAJC5, GALNT10, TRA2A, ANKMY2, PXK, PPP1R9A, NACAD, MRAS, AFAP1, TMEM26, MAPK8IP3, CCDC136, SMARCA2, RFX7, RIPK1, CTSC, TMC7, TGFB1I1, LLGL1, COL6A6, ERAP1, USP11, MASP1, PRLR, RAP1GAP2, HPCAL1, RAI14, PPM1E, IFFO2, SGPL1, PLPP3, SERPINB2, CLEC7A, HSPB6, ZNF358, DZANK1, RBM48, GIGYF2, ZNF655, PDK1, ORAI2, UQCC4, THRB, TBX2, ANO10, AGL, NRP1, C4orf46, HINT3, RIF1, NFYA, NAV2, DNAJC3, UBXN11, PAQR8, ABCC4, PPFIBP1, DRP2, FHOD3, NPTN, H1-3, FGFR1OP2, SH3RF1, LANCL3, RNF216, GNAI2, FAM163A, BRPF1, HEXA, SIK1, VCF1, PPCS, PIEZO2, ZNF177, MTMR3, OPHN1, ADCY10, PURA, SLC4A4, SLC39A12, MICAL1, KCTD21, DPH1, GJB3, NSUN5, TNXB, REL, MYOCD, PPP2R5B, GCNT4, GALNT16, RNF150, RAPGEF2, PAFAH1B2, C1GALT1, SBNO2, CRCP, DKK3, RUSC1, AKAP12, MYO7B, TBC1D16, PPDPF, PLEKHG2, MON1B, INHBA, PRC1, SLC22A15, DNAI2, ACTR2, CDH1, ANKRD26, TAOK3, FLRT1, THBS2, ZNF623, ZNF33B, ERC1, ZFP14, SMIM19, PTOV1, TRIP12, MCM10, CENPE, PITPNC1, SLC46A3, ARID4B, ICAM1, BBS7, L3MBTL1, HR, ST8SIA5, ENO2, TSPAN17, NGFR, TSC1, DCUN1D4, CHL1, LARGE2, KHNYN, JAG1, METTL4, SON, SCAF11, MEIS1, DLL4, SHROOM3, PLXDC1, ADAMTS2, FARS2, PCGF5, DENND1B, PNPLA6, NINL, GHR, DNAJB12, KCTD20, AURKAIP1, FXR2, PTTG1, ITGB1BP1, STXBP5L, RYR2, USP14, PPARGC1B, SCYL2, SENP1, DHX34, MYO18B, ZNF875, LRRC8C, MBNL3, HPS4, NCOA3, DELE1, RUNX2, ARHGEF19, PCM1, XYLT1, CLNS1A, TFF1, ERCC6, FAAP100, AAK1, TUSC3, TFE3, PTPRN2, CDK14, ATXN1, COG4, DEPDC1, DICER1, GPBP1, GPR161, MYL6B, CDC14B, SLC2A3, SERPINA11, STARD3, TGFA, RHOBTB2, LRRC40, FUNDC1, PRXL2A, PKM, EIF5, DUOX2, PEX19, NRSN2, EIF4G2, CARM1, COX7B, ADD2, DDX49, MTERF3, SCG2, PRNP, OSBPL8, ATOSA, ADAM10, JADE1, LRRC8A, NOS2, LPAR3, ADGRG4, PTPRE, OGT, CEP85L, ADGRG6, MAP3K4, RABGAP1L, LRIG2, RGL1, SENP2, S100A11, COL27A1, ITPR3, RIN2, CAD, VMP1, ZNF836, FNDC3B, N4BP2L2, TTC28, THOC2, LSP1, RUFY3, NELL1, CACUL1, SFR1, MPRIP, CSRP3, NAGLU, LINGO2, VWA5A, FAM110B, USP16, NFIX, TICAM1, NCOA2, CDK8, PHLDB2, CDK19, ATXN1L, SULF2, CCDC117, PRKCD, IL7R, FDXACB1, ISM1, BTLA, PTPDC1, PMM2, UBE2J2, STK38L, ARHGAP35, TTC39B, STT3A, ADAMTSL4, RPS4X, DAB2IP, HNRNPM, POLI, CYP51A1, LRP1, NOVA1, LMF1, HEY2, ZNF211, NR4A2, VILL, TRIM41, VANGL2, RNF38, FSTL3, ALPK2, KIZ, DBR1, IL6ST, CADPS, NCOA1, NOP58, ARHGEF12, SRGAP1, NUAK1, ETV5, PREX1, RHOF, ZBTB20, MCM7, SLC16A7, RXRA, TPD52, PSMA3, MARK3, ADD3, ZBTB35, MTG2, ZSCAN21, MAP3K3, RBM43, JCAD, QTRT1, TMEM255A, RASSF8, ZNF582, POU6F1, DAPK3, GAPVD1, MTF1, PRKAR1B, DCX, FBXL19, L1CAM, SPATA20, PLCB1, GPN1, UBASH3A, KLF12, DHCR7, SLC5A3, ADAM8, VPS37A, EZH2, PRDM11, RLF, PDP2, ACAP1, PELI1, PRELID3A, ARID1B, DYSF, DCLK2, KDM5C, RBM12B, ASNS, ZCCHC7, PTDSS2, USP8, NEK7, SELP, TMOD2, CEP85, PGAP4, ACTN1, F8, ATP7B, CARD10, GCNT1, NID2, PTAR1, MID1, TLL2, PEAK1, LOXL4, DTX4, ATP6V1H, CSF1, CACNA1B, VPS35L, NSG1, MTMR4, HYDIN, EFNB2, PKP4, ZKSCAN5, RECQL4, SPTBN2, PARP8, ZNF546, JPH1, TNC, TMEM176B, WDR89, SYVN1, TRIM36, VASH2, PORCN, HOOK1, IFI44, NXN, PIK3R5, KCNJ2, HECTD1, THUMPD2, CSAD, EXOC4, RPL9, BCLAF1, LZTR1, PLXNC1, OGG1, PEG3, PLXNA4, SNAPC3, AHNAK, CLSTN1, RERG, AKAP8L, SMIM12, KDM7A, F3, HIBCH, AMOTL1, TPM3, DDAH2, SPOP, UBE3A, ZNF263, CIPC, POSTN, CLEC3B, SPRY2, PKP2, PPARG, TTLL7, ADAD2, SECISBP2L, QRFPR, AGO2, TNS3, ADAM23, THRA, SPATS2L, SYT4, TMEM132D, COL1A1, GRM8, EFCAB13, FOXK1, ETFA, CAPRIN1, GLCE, EML1, NEB, AKAP11, ADD1, ZMYND8, ZZEF1, SRPX2, PTPRM, ZNF532, SEC16A, LARP4, PRR14L, MAOB, SVIL, HIVEP2, TUBB6, CMTM7, LHCGR, FOXL2, TPM1, ATP1B2, PCYT1A, CLDN15, PWWP2A, IKZF3, OSMR, NEIL2, HIPK1, BCOR, TTYH3, SERPINB10, SEMA6B, SGK1, IFITM10, EGLN1, ACSL6, PHIP, TMEM245, MCAM, SNX16, B3GNT8, GNG4, ZSCAN25, PFAS, B3GALNT1, PUS7, CPQ, HCFC1, DLC1, PLXNA3, TRPC3, CCDC80, CHST6, ATRX, ABL2, WDPCP, ANKIB1, BLTP2, ITGB8, CCDC88C, ELMO3, LYAR, E2F8, SUCO, SCN3A, HEMK1, SLC39A14, HENMT1, TIAM2, PITPNM2, CCDC144A, NUBPL, KDM4C, INHBB, PDE1B, GYG2, SYNGAP1, EMC1, ADGRL2, HHAT, RABGAP1, MBLAC2, FHL3, ATAD1, GPATCH8, SERPINI1, YTHDC2, CASP8AP2, STEAP3, FURIN, RALBP1, UBE3C, FIRRM, HIRA, RUFY1, TEP1, AIG1, SMTN, PDGFRA, RNPEP, ZNF667, ZNF34, ATXN2L, NEK3, NUF2, DARS2, GNL2, SLC8A1, DOT1L, STRIP2, PSD3, PRRC2B, PPFIA1, CHST11, HDAC5, TCP11L1, PLEKHA1, PEX10, MRPL42, VGLL3, PRMT2IP, GATM, PTPN9, FBN1, ZKSCAN8, BIRC3, BRPF3, KLK4, FZD3, CLGN, MYO5A, THAP5, BMPR1B, GTF3C4, RPE, COIL, WASF3, VGF, TTC7B, TBL1XR1, CCDC66, TOMM70, AK2, DMD, FST, POFUT2, TPX2, BRAF, PTPRG, NCDN, DDR2, GPALPP1, CHRNA3, DAZAP2, FBXO30, HYCC2, TBC1D12, WNT5A, NNAT, NACA, TGFBI, SMAD7, ADAMTS10, KCNA1, ACAP3, WNT5B, CHD9, USP6NL, AKAP1, SMG1, GDAP2, RBM26, SCN2A, ACADL, NOTCH3, MRTO4, PIP5K1C, ADAMTSL3, SH3BGRL, RAB5B, ST3GAL6, PRRC2C, KCND2, MYO19, SGSM2, RMP64, ADAM19, MAGI1, KDM6B, CDH12, IGSF3, SLC2A1, TLN2, DRG1, CPLANE1, PPP1R3E, SNX29, FAM110A, FYN, ENPP5, CDC42BPG, NOAZFP, VGLL4, HYCC1, KCNK3, FAM13A, ZMYM4, ZNF16, CEP290, ANK2, CEP126, ANKLE1, ADCY1, ERC2, SCD, PLEKHM3, SRMS, LPGAT1, TRIL, GPRASP2, GSN, MEST, NDNF, GK, NF1, LRRC7, TOPORS, PTK7, FBXW2, RPSA, MPST, LRRC8B, SLC7A11, PIK3CD, PIGU, MLEC, TMEM164, PLCB4, HES4, ZNF775, PKIA, AFF2, ZNF7, TSPAN14, ZNF17, SYNPO, GABPA, BAMBI, COL5A1, EWSR1, ZHX3, HK2, SUV39H1, FMR1, PAN2, ZDHHC14, SDC1, FRMD4B, TSR3, ARID5A, ODF2, GON4L, ZNF484, ZNF569, PALM2AKAP2, HDAC6, PDE8B, ARNT2, SLC7A6, ARHGAP29, ZNF283, DZIP1, XRCC1, CHD7, DENND2A, SLC23A2, ZSCAN29, MAST4, OXR1, ZNF862, TTC19, CLIC5, SP140, IL10RA, PTPRD, NT5DC3, CSGALNACT1, MFGE8, CD55, UTP4, ROBO1, CNTNAP3, PAQR4, AGBL5, NFIC, LUM, SLC13A5, CLSTN3, OAS1, ZNF347, GIT2, INTS8, NAP1L1, EGR3, PIWIL2, MAP3K9, RASGRF1, SLC39A11, HTRA1, PPP4R4, LMCD1, SLC17A5, PITRM1, SPHK1, REV1, MZF1, ATG10, APBB2, RASAL1, ALPL, STK40, COL6A3, BBX, TNPO2, IL17D, NCAM1, TMPPE, TIGD1, EIF4ENIF1, RFX5, GSTA1, NEFM, ZNF362, COL5A3, ARHGDIA, ECI2, MAL2, LRRC27, AMOT, COL21A1, DLEC1, CHN2, PRR11, ITGAV, SEMA6C, TENT2, CADPS2, HNRNPA1, ZMIZ1, HCK, TGIF1, NECAP2, PRRG4, CDK6, KIAA0586, SMARCC2, HUWE1, PLEKHA4, LPAR1, ACSL1, RTCA, ABCB9, ODF2L, MID2, THOC3, FDFT1, HNRNPC, IGFBP4, DGKA, MASTL, PLEKHG4, CLCN4, CLASP1, LIG1, FAM120C, ZBTB37, CIP2A, STX1B, TMEM44, COL4A2, PRKAG2, PCNX1, BRMS1, OLFML2B, USP21, EFEMP1, ALDH6A1, GRIP1, EOLA1, HHLA2, SWAP70, MICALL2, IQGAP3, RBM19, TOR1AIP2, FUBP3, COA1, PLEKHH1, SPOPL, REPIN1, EPHA6, ANO8, DOCK7, ZZZ3, NHS, CD38, DBN1, CHPT1, TANC2, POU2F1, KCNK12, FBXW11, NUFIP1, STC1, POLR3GL, FOXN2, ZBTB6, SLC35F6, GPAM, RAD23B, MPHOSPH9, ADGRB2, NCBP1, GRIK2, TRIM50, PKD2, ITGB3, B3GNT5, GJA10, ARHGEF3, STK16, INSYN2A, CYP19A1, ABHD13, KCNIP4, BRME1, INTS4, PARP9, PATJ, DPY19L3, MIER1, ACAD11, SPOCK2, AMPD3, MSH3, PPP1R2, TLK2, TYMS, PSMG3, SURF2, ADCYAP1, MBTPS1, TSPAN18, LSM14A, IQGAP2, PTX3, ELAPOR1, VAC14, ZNF469, PLEKHG5, INVS, RIPOR3, BMF, PRP4K, RAB27B, CEP170, HIF1A, TPCN1, PTPN7, AVEN, FKBP15, RIC1, DDIT4, TMEM161A, PRDX1, SIK2, RNF169, SLC37A4, LIF, PBX2, HPSE, CLCN3, TNFAIP2, ALDH7A1, TXNDC5, COL12A1, EPS8, TMCC1, STAT4, ID2, TRIM6, DUS3L, RFTN1, SYNE3, SNX2, CNOT2, TGM2, ZNF574, PXDN, GRB2, RNF168, CPEB1, ITPRID2, GUCY1A1, SRRM3, DNAH12, CD9, ALS2CL, UIMC1, TMOD3, TLE4, PRKX, SLC39A8, FSCN1, LDHA, DES, C5AR1, MYO5B, CLSTN2, IGF2, RASGRP1, PRPF18, SCHIP1, ABCF1, MON2, UNC13C, HECTD4, ATP1A1, SERPINB6, PARM1, TGFB1, UMAD1, INTS6, TANK, SHROOM2, RAB3C, ATP8A1, VNN1, FLNB, PDLIM3, TFR2, PUM1, DENND2C, RPS3A, RCBTB1, DARS1, HEYL, NAT1, NMRAL1, UBAP2L, RPP40, HERC5, PI4KA, ZNF462, CFAP54, PIK3CA, MYL12B, ABR, SLC16A1, ARHGAP20, ITGAX, CDO1, DST, MSLN, CAV1, SLC4A8, XG, SH3BP2, PLEK, RASGRP3, ZNF772, VDR, BMI1, YPEL1, CBR4, GALNT13, RPS12, ABCF2, NDP, SLC38A1, RIMS2, EFNA5, PTPRN, ENSA, EFTUD2, ZNF821, WDR6, PACSIN1, AK4, TUBB3, LPP, ZFP69, VCPKMT, ZNF711, USP33, BCL2L2, ADGRB3, NELL2, PHACTR4, VOPP1, PRPF6, AFF1, ARHGEF39, ASIP, NEBL, GABBR1, PLCH1, DNAH17, CDRT4, TNS2, ACSL4, TAF3, FGFR1, HOXD10, ZFP64, HBP1, EP400, NBL1, MAPK6, MAPRE2, TMEM50A, KIDINS220, STRADA, LMBR1, CKAP2L, ZNF382, HMBOX1, SRSF12, NBEA, GALC, CLTC, IGFBP5, SH3GL1, SUPT6H, ADCY2, VANGL1, MIPOL1, SOX9, LRFN4, ADI1, HSPB7, CCDC170, LMX1A, INHA, BRIP1, MYL9, ADAMTS5, ADAMTS14, PSMD14, SPPL3, ZBTB25, HMGA1, KCNG3, CUEDC1, NFYC, CSRNP3, ABCC9, DLG2, PECAM1, SPAG17, MYRFL, GPKOW, DESI1, GDNF, HERC2, FAM168A, TGFBR2, MTERF1, STARD9, ANKRD55, RCAN3, SYT11, IGSF9B, GPR88, C10orf88, TAF5L, HNF1B, ANXA8, ANLN, ZBTB7C, RAI1, KIAA0408, SLC29A1, MMP9, TMEM63C, RASAL2, MOB3B, XIRP1, PPOX, CDC37, ANK3, JMJD1C, DEF8, TRIM26, MCM3AP, HECW2, SPEF2, SLC43A3, ADRB1, USP4, AKT3, ZNF181, TPK1, SH3KBP1, SAMD4A, BCR, BUB3, ITGAE, DNAJB6, SLC37A3, WDR33, ARHGAP26, EARS2, TACC2, KNOP1, R3HDM1, MDM2, ELF4, FBXO21, NCOR1, EDA, SIGLEC1, NAT9, RPRM, DCUN1D1, PRIMPOL, MTOR, FAM13B, P4HA2, KALRN, COMT, SLC25A25, CHAC1, DNAJA2, CSMD3, FBXO22, GLP2R, ICOSLG, MAPK14, HELLS, TSPAN12, TPCN2, MAP4K2, RALYL, VPS13D, HACD3, LAMA5, POGK, EFR3B, S100A4, LRTM3, CDH7, KCNA2, MAP2, CDC25B, MGAT4A, RABGEF1, ANKRD11, MBNL1, ZNF709, ARHGAP45, LONRF2, GEMIN4, ARHGAP33, DPYSL5, SWT1, ADAMTS6, FNIP2, E2F4
